Paper: PMC6718564
Gene lists read by software from the paper's tables and supplementary files (Rummagene). Names were converted to human gene symbols, whatever the organism studied; row order is not kept.

Column: Data_Sheet_1.docx-0-PE
Caption: D Systems Cat# FAB138A, RRID:AB_416838 mAbs. Gating strategy for γδT cells is shown in **Supplementary Figure 1**  Click here for additional data file
Genes (6): CD69, KIR2DS1, CCR6, KLRB1, SELL, KLRK1
